Paper: PMC3159976
Gene lists read by software from the paper's tables and supplementary files (Rummagene). Names were converted to human gene symbols, whatever the organism studied; row order is not kept.

Column: msb201132-s1.pdf-0-Unnamed_0
Caption: Supplementary InformationSupplementary Figures S1–2, Supplementary Tables S1–5, Supplementary Theory
Genes (10): TACC3, PFKFB2, SF3B1, CAPRIN1, POFUT1, TRIM11, DFFA, MKNK2, ING3, SYNM
